Gene lists read by software from the paper's tables and supplementary files (Rummagene). Names were converted to human gene symbols, whatever the organism studied; row order is not kept.

Genes (7): F2, HSF4, MITF, OPN1SW, POMT1, PRB1, SLC5A7
Column: jba-12-009-s002.pdf-0-Unnamed_5; jba-12-009.pdf-2-Intervention

Paper: PMC10260224
